Source: Rummagene, which extracts columns of genes from supplementary tables. Genes are given as human symbols even where the study used another organism, and not in the table's order.

Genes (5): GPANK1 CLIC1 PRB3 C6orf47 BAG6
Column: sensors-25-01708.nxml-Table_2-Mode

Paper: PMC11945168
